Paper: PMC10061728 (part 1 of 2)
Source: Rummagene, which extracts columns of genes from supplementary tables. Genes are given as human symbols even where the study used another organism, and not in the table's order.

Column: 12943_2023_1762_MOESM6_ESM.xlsx-VAL_ROSE2_baseline_SEs-OVERLAP_GENES
Caption: and 29 lost SEs in VAL and OCI-LY3 cells, respectively (Fig. 3E, Supplemental Table **6**)  Additional file 6
Genes (434): CUX1, FCHO1, UIMC1, RAB11FIP1, MAP3K8, MCTP2, ST3GAL2, KCNQ5, NAGK, RUNX1, CCR7, ABR, SERTAD2, FAN1, PITPNM2, GRK6, ASXL1, NFATC1, IFNGR2, IRAK2, PRKACB, ARID1A, RHEX, TNFSF9, MAP2K5, DAD1, NUAK2, ELOVL5, GRIP1, SEL1L3, TRAF3, RGS3, CDC42BPB, BCL2L1, USP3, EHMT1, IL4, HDAC7, CMIP, NT5C2, PPP2R5C, IKZF2, CSK, RRM2B, VAV3, KLRK1, ZFAND4, ADORA3, ANKRD44, IL40, RHOH, MYO9A, RGS20, KLHL6, AMFR, RPS6KA1, TP53INP1, BIRC3, B4GALT5, SLAMF1, TBC1D14, FCHSD2, MAPKAPK2, TNFAIP8, UVRAG, MYH9, MRTFA, RHBDF2, RUNX3, STK10, CCDC69, TMEM174, DEPTOR, IKZF3, WDR81, ACSF3, PTPN18, SLC2A5, EPS15L1, MACO1, SMIM14, PLEKHA2, MGAT5, DENND3, SIPA1L3, CD81, ADGRD1, VPREB1, MBP, TGFBR1, KCNN3, SPRED2, CFAP418, PKIG, FAM194C, PARP1, EEIG1, SMAP2, HIVEP1, COA1, ELF1, CLIC4, ZC3H12D, PTPA, BICD1, MAP4K4, PTK2B, ZMAT3, GRHPR, MIDEAS, RASSF6, PPM1K, PLCG2, ASB13, TTC7A, IL10RB, RAPGEF1, INPP5D, YWHAZ, XXYLT1, MLLT3, RBM38, MTUS2, SHISAL2A, PIM1, PTP4A2, SELL, FMNL3, RIPOR2, NCOA3, MDM2, BACH2, UCP2, SGPP1, KIAA0040, IL16, LHPP, SNX29, KANSL1, COTL1, DEF8, RASSF2, SEPTIN9, KLF10, KANK1, RIMKLB, XYLT1, SYPL1, SNAP23, HMGB1, CYTH4, PPP4R3A, DARS1, CACNA1C, TRAF5, RGS13, BTG1, CD180, TMED8, ZNF710, TNFSF8, LILRB1, KAT2B, SLC25A19, TFEB, KLHDC4, ADAM17, IRAG2, RASSF5, MAP3K14, ITPKB, RCOR1, AZIN1, CAMK2D, DIPK1A, TBC1D22A, KDM2B, ZMIZ1, VOPP1, BLK, GATAD2B, PPP3CC, TNIP1, LRRK1, CDC42SE2, VAV2, SLX4, APBB1IP, CCDC88C, PISD, FBXO10, ANK3, DCK, RAB11FIP4, HIVEP3, ATP8A1, TRAF1, TPCN2, MEGF11, PELI1, CCDC12, FAM78A, HS2ST1, IGLL5, PXK, E2F5, SLC38A1, ASH1L, EIF2AK3, NEK6, NOTCH1, RASGRP3, STK17B, WIPF1, TRIM8, PRAG1, LAPTM5, MOB1B, USP22, EPS15, XPNPEP1, GPCPD1, LNPEP, SLC37A1, RNFT2, KDM4B, BCAS4, TCF4, CNR2, ZHX2, RNGTT, PAG1, SMARCB1, CDKN1A, RAP1A, DESI2, CXXC5, ZNF217, RUBCNL, TESPA1, TEC, CD84, CMTM7, FAM20B, TRAK1, LIMS1, P4HA2, AP1S3, SAMD12, PNKD, CD82, TENT4A, DDR1, SPMIP7, EZR, OSBPL10, CFLAR, INPP5A, BCL3, MYBL1, MSI2, PIK3CG, PLEKHF2, GATD3, PAX5, KLF13, RCSD1, PTPRC, CLEC2D, AKAP13, GNB1, NFX1, CD38, ALOX5, CADPS, MAPK8IP3, RFTN1, PPP1R16B, MFHAS1, ECE1, PRKCD, SORL1, ARHGAP25, GAB1, A4GALT, OTULIN, ST6GAL1, SEMA4A, MGAT3, FAM3C, SNX8, SWAP70, TASOR2, PHTF2, ZNF608, GSE1, MEF2D, SH3TC1, GRB2, TPD52, BASP1, SYBU, UBE2R2, CIITA, TXNRD2, NCOA7, NINJ1, IDH2, ATXN10, TSPAN14, SERINC5, TMEM154, ARID5B, PIK3AP1, TBC1D1, PRPSAP2, C2orf42, GCNT1, TOX, ZC3H7A, CCDC141, QSOX2, TNK2, GCNT2, CHD9, RGS9, IRF8, TTC9, ILRUN, PUDP, SLIT1, APOBEC3G, TRIM55, ARAP1, CD70, KCTD7, POU2F2, FGD4, TBC1D2B, SUSD6, WNK2, RAI1, BPTF, UBE2J1, STX7, RIC1, FAM53B, RAC2, WDFY4, BICD2, DUSP2, DIP2C, IQSEC1, KDM8, SYK, FAABTP, TLR10, CYB5R3, ELAPOR1, GGA2, WASF2, MAP2K1, RFC1, SLC7A7, B3GLCT, NANS, NFATC2, B3GNT7, RAD51B, RABGAP1L, OSBPL3, SLC39A13, LYN, MCPH1, UBC, GALNT2, HECW2, USP34, RAB30, CBFA2T3, FNBP1, NIN, KLF12, IER2, FLI1, JADE2, ETS1, SLC23A2, ANAPC7, ZCCHC7, TRANK1, BCR, WIPI2, SMARCA4, PALD1, PACS1, NUP210, LCP1, MME, ASB2, SH3KBP1, PTPRJ, BCL2, UBE2G1, ZNF532, IKZF1, BFSP2, ARHGDIB, SYNE2, SMAD3, GTF2I, SHANK2, RNF19B, GNG7, NSMCE1, ST14, RBFOX2, BCL11A, FAM117A, TCL1A, GPT2, IL21R, POU2AF1, ITSN2, TCF3, PRKCE, HADH, RERE, JDP2, PASK, CHST15, RRAS2, CPEB4, SPOPL

Column: 12943_2023_1762_MOESM6_ESM.xlsx-VAL_ROSE2_baseline_SEs-CLOSEST_GENE
Caption: and 29 lost SEs in VAL and OCI-LY3 cells, respectively (Fig. 3E, Supplemental Table **6**)  Additional file 6
Genes (754): MARCKSL1, ATP5IF1, SLC38A1, PFN1, ETS1, TFIP11, USP22, CYB5R3, AP1S3, RASGRP3, KANK1, TRANK1, PLEKHF2, TP73, WBP1, ECE1, NT5C2, KCNJ12, CNR2, SEMA4A, PROK2, PTGIS, SLC2A5, FAM78A, PRDX6, RHOBTB2, QPRT, CLSTN1, IL4, CD74, MAP7D1, ANK3, ZC3H7A, PPP1R2C, UIMC1, CIRBP, AZIN1, ATF5, TAGAP, SH3TC1, APOBEC3G, HNRNPF, NUAK2, FAM53B, SERF2, SHISAL2A, ARID4B, MYBL1, TIFA, RASSF5, BCL2, BCOR, ATM, GALNT2, RHEX, CXCR5, TRIM8, UVRAG, GPCPD1, EBAG9, SLC66A1, PIK3CG, CLDN23, SPIB, CD38, IRF8, IL21R, ZDHHC19, NAIF1, KLHL6, CD70, PSME1, VXN, GPR3, GGA3, CADPS, GRB7, MDM4, ASB13, FAN1, PITPNM2, RUNX1, OTULIN, SERINC5, SNX8, BTG1, FCN1, RIPOR2, BFSP2, XPNPEP1, FNBP1, NUP210, CENPM, BASP1, WEE1, DNTT, MGAT3, VAV3, CPEB4, PMAIP1, LCP1, PTTG2, ZCCHC7, ACSF3, TMC6, TCF4, IRAK2, SLC23A2, KDM4B, CHRNA9, IL10RA, SUPT4H1, SULT1A1, TP53INP1, MRPL36, SMAD3, ARHGEF18, JDP2, NDUFC1, SNX29, TRMT1, PIK3AP1, EHD1, SPRED2, ABR, TREX1, PXK, TOX, EZR, TBC1D22A, CTXN3, RIMKLB, SPIRE2, IER5, PRRC2B, ENPP6, HADH, KIAA0040, MCFD2, KDM4C, ST6GAL1, RPL21, TOP3B, ARID1A, TMED8, FAM20B, WASF2, MAP3K14, ZPBP2, KLF10, UBC, MTUS2, XRCC3, TESPA1, PRELP, RGS3, ST6GALNAC4, ATP5ME, CREB3L4, DNAJB12, CYFIP2, PTPA, SKOR1, FAABTP, MAP3K8, KCTD7, FKBP5, SLC39A13, MEF2B, RASSF6, RBM6, CFLAR, PIM3, P4HA2, RAP1A, ATP8A1, PTPRC, FGD4, PKIG, YWHAZ, RNF19B, MFAP5, B3GNT7, JCHAIN, IKZF1, ITSN2, RAB11FIP1, FBXO10, SLC7A7, EDEM1, CSK, SH3BP5L, ANKRD44, MSH6, ITPKB, CYRIB, SERTAD1, ADGRD1, DUSP22, ARPC4, B2M, AMZ2, RMND5B, OSBPL3, ZNF48, RHOF, DMWD, TBL1XR1, SLC7A6, RAB30, TCF3, HDAC7, MSI2, ZMYND8, TNFSF8, APBB1IP, PPM1K, PTK2B, XXYLT1, TRAF3, DUSP2, JADE2, GNB1L, E2F5, MRPL24, DNAJC5B, MYH9, RABGAP1L, DAD1, SBF1, ADORA2A, STK17B, BCL11A, STK17A, SMARCB1, PRKCE, EIF3A, MFHAS1, SEC61B, SWAP70, FLI1, VOPP1, LNPEP, PPP3CC, IRAG2, UBE2J1, RAC2, UBE2G1, SGPP1, ZNF608, KANSL1, CD81, CBFA2T3, CSKMT, TOP1, TAP1, PTP4A2, SCIMP, ARRDC2, GTSF1L, CLEC2D, SGCA, USP34, IMP4, AMN, RHOT2, ZNF718, MGME1, TBC1D2B, LRRK1, PCED1B, UCP2, ZC3H12D, RELT, NECAB3, NFATC3, CUX1, CMIP, MEGF11, SPACA1, CEP68, H4C5, CRYGS, NEMP1, PVRIG, PISD, CARM1, LILRB1, ST3GAL2, LHPP, MACO1, ARAP1, LTA, LYN, PHTF2, STK10, PLCG2, EHMT1, PPP2R5C, KLF12, C5orf15, ST14, STX7, SART3, ZNF580, CRLF3, LASP1, NOTCH1, GGA2, NELFB, LSM7, NLRC3, SREBF1, OAZ1, PRSS2, RNGTT, BCL7A, TNFAIP8, BACH2, MCTP2, PITPNA, PRDM15, MCAT, HAGHL, SPSB1, TENT4A, GRK6, BOD1, SPDYE6, PRKCD, IL16, GCSAM, ANKRD13A, GCHFR, MAP2K1, TFEB, ITGAL, ATP6V0C, CDK9, PPP4R3A, PRM1, MAPK13, AKAP13, PTHLH, TNIP1, GABARAP, ORAI2, NUGGC, PWWP2B, PYGO2, CCDC9, GCNT2, CCDC69, ARHGAP25, TBCC, WDFY4, BCR, RGS20, RUBCNL, AMFR, MTCL2, HTRA4, RMC1, MBP, ANKRD1, LYRM7, TMEM174, RAPGEF1, RNF41, PTPN18, TCL1A, PGBD5, WIPF1, H2BC3, INPP5A, EEIG1, RPS6KA1, JUNB, TMEM121, ARHGDIB, H4C11, CCDC141, H2BC12, CMTM7, PRKACB, IFNG, HRK, RUNX3, HLA-DMA, PHF19, NAGK, TASOR2, BCL3, CCDC12, KCNG2, CD79B, KDM2B, CD84, TRAF5, WDR6, TNS3, WNT10A, PIANP, POLR2E, FADS2, RIPOR1, PTMA, MTERF4, ZMAT3, AKNA, MAPK8IP3, NPIPB3, KAT2B, S1PR2, SMARCA4, GNG7, BICD1, SELL, RGCC, BIRC3, SET, RIC1, ADORA3, MRPS27, DEF8, MEF2A, REPIN1, SNX25, VAV2, DARS1, PPP1R18, WDR81, ANKRD13D, MKNK2, LHFPL2, FAM167A, B3GLCT, FAM117A, CD180, QRSL1, TXK, CYTH4, CD37, TMEM107, CIB3, CXCR4, LDB1, ILRUN, TPCN2, LARGE2, RHOH, BCL2L1, SIPA1L3, ATXN7L3, NADK, ELOVL5, ASB2, RAB24, CCDC88C, RAD51B, GAB1, CCND3, SYNE3, RCSD1, GRIP1, ARID5B, TMEM134, CHST15, SORL1, VPREB1, MLLT3, EIF2AK3, SNAP23, PRKD2, CACNA1C, PRPF40B, FAM187B, NUDT22, SIT1, RBM38, TTC9, TNNI2, GRN, TLR10, ADAMTS4, LZTS1, GMEB2, GPN3, HMGB1, NINJ1, TSPAN14, NDUFV1, MME, NOL4L, PRAG1, FCHSD2, DGKA, ATXN10, CFAP418, CDC42SE2, NFX1, MYO1E, DDR1, GRIN2B, GNB1, LIMS1, RRAS2, RFTN1, ZHX2, ADAM17, PALM2AKAP2, CPNE3, SERTAD2, IFI30, TMEM129, RCOR1, MDM2, SYPL1, PDLIM7, PAG1, ZFP36L2, BMP7, HIVEP1, SPMIP7, GATD3, MED26, GCNT1, ANKLE2, PIM1, DHRS12, CTCFL, MRPL49, NIN, SH3KBP1, SYNE2, ZNF532, NCOA3, UQCR11, CD82, IFNAR1, LPAR5, SEL1L3, TRABD, CXXC5, C2orf42, DESI2, A4GALT, ZMYND11, SF1, CAMK2D, MAPKAPK2, RGS9, SLC25A19, ZFAND4, NEK6, TMEM138, PSD3, CCR7, KLRK1, CALCOCO1, SHMT2, IGLL5, GTF2I, KMT2A, INPP5D, FCHO1, POU2F2, HVCN1, COTL1, CRB2, BPTF, NCOA7, SLAMF1, GGA1, KCNQ5, NAPSA, PSD2, RFC1, ATN1, TNFRSF10A, MYOM2, RLN3, RGS13, MOB1B, ACY3, RERE, SPOPL, KLF13, MAST3, SGSM3, GSE1, NUDT1, NFATC1, HERPUD1, APOLD1, TRAF1, ANAPC7, KLHDC4, DENND2D, IKZF2, IDH2, STK40, PALD1, ZNF217, WIPI2, SPAG16, MIDEAS, DDX54, TPD52, DCK, HMGA1, SENP8, SLC25A25, OXER1, TMEM88, ICOSLG, MPEG1, ELAPOR1, PNKD, KANK2, DEPTOR, ODF1, ZFP36, MGAT5, DERL3, TRIB1, TUBB, HNRNPL, PCDHGC5, SACK1D, SERPINF1, SUSD6, BCAS4, RABEP2, TNK2, SLC15A4, RAB35, EPS15, MYLK3, SLX4, TNFRSF17, MAP4K4, HIVEP3, NANS, RXFP4, CAB39, USP3, MEF2D, NFKBIZ, IER2, UBXN11, KCNN3, RHBDF2, EPS15L1, HSP90AB1, PHYKPL, CYBC1, NEK8, AGER, FAM194C, PELI1, EVI2B, CIMAP1B, BMF, LDLR, PPIF, LIN9, SMIM14, DTX1, MCPH1, RFC2, KDM8, ATF7IP, NFATC2, RAD9A, ELF1, MGAT1, TBC1D14, PIK3CD, TMEM131L, RPL41, LAPTM5, DIPK1A, SEPTIN9, IQSEC1, TMEM268, GPT2, IL19, CLIC4, IFNGR2, MFNG, POU2AF1, RRM2B, PUDP, SYK, RPLP2, SASH3, SMAP2, ASXL1, MTG2, GRAMD4, NIBAN3, SEC24A, SLIT1, UBE2R2, GRHPR, CTTN, MTHFD2, DENND6B, CDKN1A, LSM4, ALOX5, TNFSF9, TRAK1, ANKRD46, GRB2, BLK, TGFBR1, QSOX2, SPEN, FURIN, TET3, PASK, GATAD2B, RASSF2, BICD2, PACS1, IL40, PRPSAP2, PAX5, EXT1, TMEM156, COASY, DENND3, APOL5, LPP, XYLT1, SMG9, ZNF860, CHD9, FMOD, ABHD17A, ARHGEF1, ID3, SLC37A1, GSDME, TRIM55, PTPRJ, FAM3C, CIITA, KLHL21, ANGPTL6, CDKN2C, TMEM154

Column: 12943_2023_1762_MOESM6_ESM.xlsx-VAL_Gained_SE-CLOSEST_GENE
Caption: and 29 lost SEs in VAL and OCI-LY3 cells, respectively (Fig. 3E, Supplemental Table **6**)  Additional file 6
Genes (155): TBC1D22A, RMC1, TOR3A, CBFA2T3, NCOA3, SEC24A, IL21R, PPP2R2A, TRIM8, GRB2, CDK17, PSME4, SNAP47, EGFL7, SHMT2, TRAF3, BTK, TMEM131L, ZC3H12A, WNT10B, BCL2A1, FARP2, IQSEC1, TPRN, FAABTP, SERPINF1, INPP5D, SERF2, ARHGEF7, FASN, ARID4B, IER5, TNFRSF4, IFNG, MAPK8IP3, CSNK1E, MSL2, DCAF13, BLNK, LILRB1, TAGAP, OSBPL3, STK10, SGCA, KDM4B, DYNC1H1, TAS1R3, MATR3, CHD9, CLEC2D, CAPN10, NCOR1, PPP1R2C, HDAC1, ABHD17A, RPS6KA1, DDX5, MED22, CYC1, CDK19, TSSK6, SUSD6, PAWR, UBE2D3, EEPD1, CYB5R3, MTHFD2, MGAT3, MED29, PAQR4, GDI2, CEP68, DCTPP1, DDR1, ALDOA, JMJD1C, CHMP2A, IFNGR2, SRSF3, PRRT2, MAPK12, USP4, KANSL1, TNFRSF10A, C6orf47, KCNN3, RBM14, LARGE2, ARPC2, ATP5IF1, PABPC1, EEIG1, ATG16L2, METTL16, GRHPR, COASY, RIC1, MAP3K14, SCAP, TNFAIP8, ZC3H4, NAA50, ENTPD4, TGS1, ACOX3, SLC37A4, MYBL1, FOXK2, MAP7D1, RFTN1, CMTM7, UBE2R2, LTA, SLC7A7, FAM20B, TOX, KANK1, CBX5, GZF1, BCL2, TRAK1, JMJD6, APBB1IP, PALM2AKAP2, GPN2, ELFN1, ACTN4, EZR, FBXL5, FTL, ORAI3, GSK3A, CORO1A, LYN, DDIT3, DIDO1, ZMAT3, ACSL1, PSMA2, EIF5A, RHBDF2, SLC75A1, MTMR12, KIAA0040, PDS5A, NDE1, LAPTM5, LSM14B, SLC7A5, PARP1, RRAS2, WDFY4, MREG, PELI1, TULP2

Column: 12943_2023_1762_MOESM6_ESM.xlsx-VAL_Lost_SE-OVERLAP_GENES
Caption: and 29 lost SEs in VAL and OCI-LY3 cells, respectively (Fig. 3E, Supplemental Table **6**)  Additional file 6
Genes (81): RUBCNL, USP3, LPP, LARGE1, NSUN4, ELFN2, NFATC1, MICAL3, PUS10, MAP2K3, LIMD2, POTEA, CXCR4, RGCC, MCTP2, CCDC85C, BCL2, METTL8, MTUS2, ANP32B, QTMAN, APOL6, UCP2, HIVEP3, RNFT2, ZNF608, SMAD1, CIC, RIN3, FMNL1, IL2RA, LHPP, MYO5C, NEK6, FAM107B, RASSF6, SGK1, RHOQ, PDE9A, PRKCE, VAC14, FAM78A, ADA, MEGF11, ACTG1, PTP4A2, DAPK2, WNK2, REEP5, ARID5B, CPNE5, SHLD1, HLA-DOA, SORL1, TVP23A, MROH1, PPP5C, CADPS, MBP, CIITA, MYLK3, EPS15, TRIM9, SH3BP5, MME, CDH23, IGLL5, TMEM63A, TRAF5, DAAM1, BCOR, FOXN3, INTS1, B3GNT7, ILDR1, TRIM14, ZCCHC7, IL10RA, TMEM174, P4HA2, SLC24A4

Column: 12943_2023_1762_MOESM6_ESM.xlsx-VAL_Lost_SE-CLOSEST_GENE
Caption: and 29 lost SEs in VAL and OCI-LY3 cells, respectively (Fig. 3E, Supplemental Table **6**)  Additional file 6
Genes (139): KCNJ12, LPAR5, SBSPON, PRKCE, SIAH1, NSUN4, MAP2K6, KCNG2, MAP2K3, MRPS27, HLA-DOA, H1-5, RHOQ, POTEA, LARGE1, ENPP6, ACTG1, CDKN1A, EHD1, NLRP7, MCTP2, RUBCNL, FBP2, MYO1E, CADPS, PTP4A2, SORL1, TRAF5, UGCG, MEGF11, IL10RA, FCRL3, SH3BP5, FAM107B, RIN3, LHFPL2, QTMAN, FAM167A, TLE3, EDN2, LIMD2, ICOSLG, DCAF17, LHPP, BCL11A, CAB39, GRIN2B, FMNL1, GNB5, ZNF595, B3GNT7, USP6NL, SGSM3, MYLK3, ZNF608, RASSF6, KLHDC4, IGLL5, EPHX1, CUL3, TVP23A, SLC66A1, MROH1, EPS15, INF2, RABAC1, C10orf105, REEP5, TRPV2, VXN, UCP2, HERPUD2, SHLD1, CCDC85C, LPP, P4HA2, CCDC167, PEX13, BID, ADA, KLRK1, BCL2, TESK1, INTS1, TRIM14, FAM78A, FAM187B, PPP5C, IL2RA, C14orf180, PIK3AP1, CXCR4, RELT, TNS3, GPR135, CDC37, PLEK, NEK6, MBP, C5orf15, ILDR1, HSPA12A, TESC, TRIM9, GRHPR, ELFN2, TICAM1, RESF1, CCDC138, TMEM174, IRF8, BCOR, DAPK2, NFATC1, STIM2, KIF2C, HRK, CIITA, LRRC14B, APOL6, FOXN3, ZPBP2, CD74, SGK1, SOX9, USP3, MAP3K8, HERC1, MTUS2, RGCC, SMAD1, GRB7, MORF4L1, MME, ANP32B, PDE9A, ETS1, CIC, ARID5B

Column: 12943_2023_1762_MOESM6_ESM.xlsx-OCILY3_ROSE2_baseline_SEs-OVERLAP_GENES
Caption: and 29 lost SEs in VAL and OCI-LY3 cells, respectively (Fig. 3E, Supplemental Table **6**)  Additional file 6
Genes (453): AUTS2, SYNCRIP, TRIM7, MYH9, USP7, HIVEP1, GADD45B, RPS6KA1, RBM26, TNFAIP3, BCAS4, TOB2, USPL1, CADPS, CDC50A, FOXO1, GCSAM, FTH1, ZNF736, TIAM2, ITPKB, ZDHHC14, POU2AF1, AKAP13, HDAC7, TVP23A, TRAF1, IRF1, ZNF627, SYK, PRKCD, CD83, ANP32A, ARL15, ADAR, EIF1, CPEB4, AZIN1, TANK, ITSN2, PLEK, DUSP22, CD48, ARHGDIB, SUSD3, PIK3AP1, UIMC1, IL4, NCOA7, RAB30, ST14, ARAP1, PIM1, ZBTB7A, RNF111, BFSP2, CCDC85A, ZNRF2, TP53INP1, HLA-DMA, GCNT2, NFX1, MFNG, IKZF1, SLC25A19, ADPRHL1, ANKRD33B, SPMIP7, NFE2L3, CLIC4, JADE2, TNFAIP8, LNPEP, RAPGEF1, RSPH1, SELL, TAGLN2, COA1, UBR2, ST3GAL2, NUAK2, RCSD1, VAV2, MCPH1, ETS1, FGR, HSPA8, BLK, DNMBP, PIP4K2A, ELOF1, PRKCB, BIK, ARHGAP17, PTPRJ, STX7, SLC25A1, UBC, RUBCNL, GNAS, GPCPD1, ABCA1, LPP, SGPP1, ZNF217, BCL11A, HIVEP2, CYTH3, PAG1, RGS3, PNKD, BACH2, CCM2, INPP5D, PUS10, TMEM123, NT5C2, FAM117A, XKR3, CFLAR, CIITA, SLC45A3, WIPF1, CCDC88C, ZHX2, CD81, PLCG2, USP6NL, LBR, RIPOR2, SWAP70, PTPRC, BID, TAGAP, CALHM3, EPS15L1, TRIM8, CSRNP1, E2F2, RAI1, MEF2D, TTC9, KCNJ1, ATP8A1, HES1, PHC3, CCR7, ADAMDEC1, RAP1A, UST, METTL8, CLPTM1, CXXC5, GTF2I, NXT1, KLHL6, WASF2, COTL1, KPNB1, PSAP, AGO1, DNMT1, HECW2, PPP1R16B, PRDM15, ZMYND8, SLC17A5, RNF144B, RIC1, SERPINB9, GATD3, CMIP, NR3C1, MAPKAPK2, LRIG1, N4BP2, SLC2A5, FCHO1, DIPK1A, ZFAND4, FAM3C, BPTF, IRF8, POU2F2, FANCA, SNX8, FBXO11, CIC, STRBP, CNR2, SELENOT, SSH2, TPD52, PISD, ANKRD44, BCL3, RMI2, INPP5B, PMAIP1, ZCCHC7, RASSF2, SMAP2, B3GLCT, CLEC2D, DTX1, CLIP2, PALD1, TCF3, EEF1A1, RBFOX2, CABLES1, SHLD1, SMCO4, ARID1B, BICD1, ETV6, DPP7, CDC27, SERTAD2, SMARCA4, ATE1, NFATC1, VMP1, PPP1R9B, NADK, ST8SIA4, CLIP1, UBALD2, IER2, BMP2K, MAP3K14, PRR14, PAX5, APBB1IP, FOXK1, WNT10A, CDC42SE2, RERE, PLEKHA5, KCTD7, EIF3B, CD180, ASB13, GPAT4, TBC1D22A, RAB11FIP1, B4GALT5, LCP1, CD84, CUX1, PRM1, PLEKHF2, RAD51B, USP34, BRD2, PLEKHA2, JMJD1C, ARID1A, SEPTIN9, TSPAN14, PLEKHG1, PKIG, DUSP2, USP22, AK4, ECE1, IL10, RGS19, VOPP1, EPS15, RGS13, MLLT6, ILRUN, ACYP2, TOX, ASXL1, TFEB, SUSD6, STK17A, SERPINA9, TXLNB, ANXA6, GNG7, MAML2, MAP4K4, ZC3H12D, AICDA, MCL1, ELF1, ACTG1, CD80, RUNX3, ZC3H4, ANO6, RARA, MEGF11, PPARGC1B, SMIM14, WBP4, SIN3A, LIMD2, MAP2K1, PACS1, SLC37A1, PTK2B, CD70, BCL2L1, ELOVL5, SNAP23, BTG1, CTDSP2, RHEX, MIDEAS, SLC15A4, WNK2, IRAG2, ADAM17, ARPC1B, NINJ2, UPF3A, EDEM1, RRAS2, B2M, ANP32B, ACTB, WIPI2, OTULIN, CHMP7, TTLL11, TCTN1, TRAF3, ARHGAP25, RRM2B, RHBDF2, TNIP1, LAPTM5, ADA, CD82, FNBP1, RABGAP1L, CSK, BLNK, RABAC1, P2RX5, ATOSA, MAP2K3, WDFY4, SENP6, CDK14, FMNL1, CCND3, DENND4A, RBM38, MYCBP2, SH3KBP1, CACNA1C, MAP3K8, UVRAG, LASP1, MCM3, TRANK1, ZMIZ2, CYTH1, PSMA8, PPM1K, EBF1, MTCL2, RFFL, ATG16L2, GAB1, OSBPL3, SLC29A1, IL10RA, USP12, EIF2AK3, SPARCL1, INPP5A, PPP6R1, RASSF6, CD38, TBC1D2B, GNB1, OAZ1, KCNN3, BMF, MGLL, UCP2, B4GALT1, LRCH1, SEPTIN6, AMFR, NUP210, HIVEP3, EEIG1, MTO1, TLR1, TNFSF9, STK4, SLX4, ZC3H7A, SEMA4B, ST6GAL1, DDIT4, PRKCH, HVCN1, ALOX5, PDE4B, NFE2L1, SOS1, CYFIP2, RUFY3, GRHPR, IGF2BP3, ATP2A3, CDS2, SCNN1B, KLF13, C16orf54, JAZF1, SNX13, NEK6, CD58, MAP3K5, HMGB1, PCGF5, USP3, APOBEC3G, CCDC141, NCOA3, MAP2K5, PTAFR, KCNQ5, LRP8, CDK13, EZR, IQSEC1, ATF7IP, FCHSD2, LRRK1, STK17B, IGLL5, GAPDH, CATIP, UBE2G1, SYNE2, SLC39A13, RHOH, LHFPL6, BIRC3, PELI1, ALPL, TRIO, A4GALT

Column: 12943_2023_1762_MOESM6_ESM.xlsx-OCILY3_ROSE2_baseline_SEs-CLOSEST_GENE
Caption: and 29 lost SEs in VAL and OCI-LY3 cells, respectively (Fig. 3E, Supplemental Table **6**)  Additional file 6
Genes (830): ZNF580, ANKRD13A, LONRF2, OCEL1, H4C11, UCP2, MAP3K5, BLNK, ST6GALNAC4, MDC1, MLLT6, PLCG2, PLEKHG1, PRKCB, CARM1, SNX13, EPS15, CSK, PTPRC, MGAT1, RABAC1, CXCR4, ICOSLG, HIVEP3, EHBP1L1, CYP39A1, ESRRA, ERCC1, SLC2A5, IRF9, CORO7, GNAS, MGAT5B, ZNF736, KIF2C, EIF5A, EIF1, TMEM109, NKX6-3, SHLD1, PRDM15, PTPRJ, GAPDH, TBC1D10C, MPEG1, ST8SIA4, CTDSP2, PLEC, SBF1, ALOX5, FAM3C, CNN2, GTF2I, UST, ATN1, BRD2, GNGT2, LDLR, TMEM107, CORO6, CACNA1C, CYTH3, PARP10, ZNF101, MRPL24, MIDN, STK17A, ZC3H12D, SKOR1, BCL11A, SERPINA9, RARG, PAG1, CALHM3, LAMTOR4, TRANK1, SELENOT, NCOA3, BCAS4, CIC, TRIM14, ACAP1, B4GALT2, GGA3, SYNE2, ARHGAP17, PTMA, SYNGR3, MRPS18B, POU2F2, SYVN1, ZNF92, TMEM116, CYC1, RPL41, STX7, PMS2, WIPF1, CYTH1, SERPINB1, PIK3C2B, FGD6, ANO6, MKNK2, MS4A1, TCF3, REPIN1, TRIO, DLG4, TNFAIP8, PLEKHA5, SACK1D, DCK, PACS1, ZMIZ2, MEF2D, DLEU7, ANGPTL6, RHEX, LDB1, RUBCN, INPP5B, BMP2K, TRIM8, CMIP, RHOF, UNK, STIM1, MIDEAS, RELT, LRCH1, CHST2, CD38, XKR3, CSRNP1, AKAP13, USP12, ATE1, IL10RA, MAP1LC3B2, CACYBP, HDAC7, TBCC, SHC1, ANKRD46, FSCN1, DNAAF2, ST6GAL1, CCDC85A, TAP1, SLC17A5, RIPOR2, MYH9, SERPINB9, CD83, ST14, BIK, RERE, RTN2, TMEM129, AIM2, S1PR4, CHMP2A, SYK, NT5C2, SLC45A3, LTA, CADPS, C6orf47, INPP5A, PALM2AKAP2, OGDH, RAP1A, CDCA3, SELENOO, TBC1D22A, WDR83, ALDOA, SYNGAP1, CD27, WDR74, SLC16A6, CFAP97, ARHGEF1, RAPGEF1, MED22, PRKCD, RPLP2, RGS13, CUX1, ZCCHC7, PROK2, GCNT2, LNPEP, DOT1L, SGPP1, ALPL, CDK13, MBNL1, S1PR2, ABCA1, PPP1R9B, SLC25A33, EPS15L1, IDI1, CD81, SOS1, OTULIN, TRAF1, TOX, QRSL1, EDEM1, FMOD, TXLNB, GPR137, GNG7, CXCR5, CTSZ, ILF3, PRR14, AKNA, ARPC1B, EMP3, EEF1A1, SMNDC1, AK4, ARHGDIA, LRIG1, SLC25A1, ETS1, CDKN1B, RGS3, SH2D3C, TOP3B, EBF1, MARCKS, GGNBP2, ATOX1, ORAI2, MAP3K8, SRSF1, RBFOX2, DOK3, RCSD1, LRRK1, SAMD10, KLF13, SLC29A1, CLEC2D, PLEK, ZNF732, TESK1, SLC7A6, MLEC, RUNX3, CCND3, PPM1K, TUBA4B, CYFIP2, SMCO4, SENP6, LOXL2, CD58, RASSF6, FBXO48, FCGBP, ZNF48, KCNN3, NFE2L3, FCHSD2, B3GLCT, WNT10A, RBM26, PHC3, JUNB, LIMD2, DERL3, FNBP1, ZNF595, RNPEPL1, DUSP2, MEPCE, TMEM134, SLC25A10, NCOA7, DENND6B, GCSAM, TLK1, MFNG, CD19, SUMF2, NAA50, TRPV2, GPN3, SLC35E1, TSTD1, CHRNA9, PSAP, RUFY3, SLC15A4, TNFRSF1B, MAP2K3, STK4, GPATCH4, SLC25A19, MTCL2, ARHGEF2, SNX8, BCL9L, IRAG2, JMJD1C, FOXK1, TEX44, RPS16, BID, HTRA4, TFIP11, POLR2E, JCHAIN, B4GALT5, RNF44, TAGAP, CLIP2, KLHL6, CLPTM1, CD48, UBXN11, HLA-DMA, RPL10, FBXO11, NFX1, ING1, ELF1, MYCBP2, ITFG2, TMEM88, GPCPD1, TP53INP1, ITPKB, NUP210, UBE2J1, TMEM138, DBP, CD80, ZNF747, ARPC4, ADAM17, MCL1, AZIN1, RRM2B, RAB35, PPARGC1B, CYP11A1, MTO1, ATP8A1, ING5, HNRNPF, CD180, MTA2, TFEB, GRHPR, SUSD3, BPTF, PELI1, PAX5, CENPM, TXNIP, HSD17B8, SPSB2, ZHX2, PCDHGC5, WIPI2, CSKMT, SMIM14, CCR7, AMFR, ZC3H7A, HNRNPA2B1, ZFHX3, TTC9, PCGF5, ZNF592, FKBP5, EIF2B4, IL10, STK17B, RNF111, EIF4A1, SDR39U1, CD74, TBC1D2B, SREBF2, RAB11FIP1, PRKCH, NINJ2, PRM1, SIN3A, CIITA, ZBTB7A, MKLN1, AP1M2, SETDB2, CIMAP1B, RASSF2, MAST3, SEPTIN9, SWAP70, SLC39A13, MOGS, C22orf15, RAB30, SIPA1L3, PAQR4, RAD23A, NLRP4, SMARCA4, FCHO1, ZNF627, EVI2B, EZR, TES, TPRN, RIPOR1, NXT1, CDT1, SNAP23, C17orf75, SEPTIN6, ABTB1, H2BC12, ECE1, PSMC5, CD79B, TNFAIP3, FTL, GADD45B, HES1, SLX4, RAB5IF, PPP3CC, TANK, ZFAND4, ATF4, WDR81, RRAS2, ASF1A, KPNB1, VAV2, PIP4K2A, RAI1, MCM3, JMJD6, HDAC10, H4C2, DHX16, SEMA4B, ZNRF2, ABHD17A, RMI2, SPIB, DUSP5, PTAFR, NECAB3, SH3KBP1, A4GALT, SCAMP3, SPEN, SPACA1, FASN, UBE2G1, PPM1A, PGP, TRAF3, TMEM131L, RASSF1, MRPS31, RABGAP1L, ETV6, RGS19, PFN1, ITSN2, HSPA1B, DGKA, CXXC5, DNMT1, GRB7, VOPP1, PIK3AP1, TSPAN14, CKS2, CABLES1, CREB3L4, ZBTB22, SFMBT2, WEE1, LHFPL2, ZNF860, BCL3, AKT1S1, ANKRD13D, LCP1, BFSP2, SERTAD1, PIM1, WDFY4, HMGB1, PNKD, MLF2, RELB, GNB1, RAB11A, NTN3, SREBF1, PTK2B, GSDME, HIVEP2, MRPS27, ZNF263, IDH2, TSEN34, SLAMF6, TRMT1, TNNI2, SMAP2, PPOX, ATP11B, USP6NL, SPARCL1, FMNL1, PISD, SRRT, ACTG1, RSPH1, LIN37, LPP, LAPTM5, ANKRD1, DDIT4, IL20RA, WASF2, EIF2AK3, PRSS2, ATP2A3, SH2B2, LY86, CATIP, RFC2, ARID1A, DAD1, MCPH1, RHOT2, KCNS1, NBEAL2, BMF, MVD, UBC, CNR2, CORO1A, ACYP2, KCNJ1, MAFG, ARHGEF18, EFEMP2, ARL15, HMGA1, IL4, ARAP1, PMAIP1, GRN, IRF8, ZNF517, CDS2, SNN, LPXN, DNAJB12, SCIMP, SPMIP7, SQSTM1, ST3GAL2, CPEB4, ELOF1, RNF144B, FANCA, ADPRHL1, RCC1, GEMIN7, NR1D1, DENND4A, LRP8, TVP23A, IKZF1, TMEM156, SYNGR2, BLK, ATF7IP, MAPKAPK2, GAB1, B4GALT1, SET, UBR2, LHFPL6, CLIC1, PSMA2, AUTS2, LBR, ASXL1, HNRNPL, TAX1BP1, BCL7A, ZPBP2, RGCC, TPD52, QPCTL, CCDC141, SCNN1B, TLR1, E2F2, EHMT1, AICDA, TAGLN2, BCL2L1, CLIP1, SPAG16, SUSD6, ADAR, NEMP1, IRF3, SAPCD2, FTH1, PPP6R1, FGR, HVCN1, CFLAR, TTLL11, CD37, VPREB1, PRELID1, BOD1, RHOH, H2AX, ATP5IF1, TCTN1, RARA, KCTD7, SERTAD2, KCNN4, ANP32A, RBM38, PIP4P1, WBP4, CEPT1, ADA, POLD4, RPS29, GABARAP, RAD51B, CCM2, ILRUN, PLEKHF2, ZFP36L2, TNFSF9, USP22, ELOVL5, POU5F1B, NR3C1, TLR9, SASH3, HADH, PEX13, AMDHD2, TNFRSF10A, USP7, UQCR11, SLC25A25, RHOBTB2, TMEM121, TIFA, COTL1, TMEM123, EHD1, KCNQ5, TMC8, SIPA1, ANXA6, MAP3K14, ADORA2A, CDK4, NFE2L1, ACTB, NEK6, ATOSA, TNIP1, MAP4K4, DNMBP, MYO1C, TRIM7, CDK14, BACH2, ZMYND8, DALRD3, ATP5ME, ATG16L2, H4C5, UBTF, PRRT2, DPP7, SLC37A1, GINS3, EIF3B, MSH6, ANP32B, PYCR3, NEK8, RUBCNL, HEXIM1, CLEC16A, UBALD2, PDE4A, USPL1, RPLP0, MEF2B, TOB2, RPS6KA1, CDKN2C, ANKRD44, SELL, ANKRD33B, RFFL, APBB1IP, CCDC88C, CDC42SE2, NUGGC, RPL35, B2M, CCDC69, IQSEC1, LASP1, IGF2BP3, UPF3A, ODF1, CDC50A, LRFN4, GPR3, IFI30, VXN, GSK3A, ZFP36, RECQL4, SERF2, UIMC1, CHMP7, DIPK1A, USP3, RBM6, DENND2D, JADE2, PDE4B, TOP1, NFAM1, YWHAZ, STK40, DUSP22, RHBDF2, CD70, RESF1, RITA1, GATD3, ZC3H4, C5orf15, IER2, RIC1, MGAT3, CD320, ADAMDEC1, ECHDC3, AGO1, LONRF1, CLIC4, ARHGDIB, TRIR, SIT1, CD82, PLEKHA2, POU2AF1, CYTH4, AMZ2, NFKBIZ, C16orf54, CAMTA2, EEIG1, ATAD2B, NADK, INPP5D, HSP90AB1, NDUFC1, BIRC3, DTX1, FOXO1, NDUFV1, TIAM2, CDC27, AGER, IRF1, BTG1, AKR1A1, NUAK2, ARHGAP25, PSMA8, PALD1, MAP2K1, MRPL36, FIZ1, SYNCRIP, NFATC1, OAZ1, SYPL1, BICD1, MLX, HSPA8, ARID1B, ZNF217, P2RX5, UVRAG, VEGFB, IGLL5, APOBEC3G, HIVEP1, HAGHL, ASB13, FAM117A
